Paper: PMC4535894
Source: Rummagene, which extracts columns of genes from supplementary tables. Genes are given as human symbols even where the study used another organism, and not in the table's order.

Column: main.pdf-1-Gene_symbol
Genes (37): ROBO4 PDK4 TCF12 PSMA8 ADGRA3 RYK TLE1 TTC19 PER3 YPEL2 HOXA2 PLCB4 TCEAL1 TRPC6 TEK GRB10 MN1 TRIM6 GKAP1 YES1 PEG3 NRXN1 ANXA4 PHLDB1 PEX13 FKBP1B TEAD2 MORC4 BGN HEY1 MPP7 CTTNBP2 MPDZ RAI14 FZD4 ENAH TSLP
